Gene lists read by software from the paper's tables and supplementary files (Rummagene). Names were converted to human gene symbols, whatever the organism studied; row order is not kept.

Genes (273): ABCC1, ABL1, ABTB3, ACOT13, ADCY2, ADGRB3, ADGRG1, ADK, AGAP1, AGBL1, AGTRAP, AKNAD1, ALDH7A1, ALK, ANK1, ANK3, ANKFN1, ANKS3, ANP32B, ANXA11, APLP2, APOBEC2, AQP1, ARHGAP10, ARHGAP26, ARHGEF3, ARL9, ASTN1, ATP2B2, ATR, ATXN1, BANK1, BANP, BDH1, BDP1, BFSP1, BLK, C10orf67, C6orf62, CA10, CABLES2, CACNA1E, CACNA2D1, CADPS, CAPZB, CASR, CAV1, CBX3, CCDC63, CCN4, CDH4, CDK14, CEP128, CHAF1A, CISD1, CLMB, CMIP, CNTLN, CNTNAP4, COL13A1, COL22A1, COL5A3, CORO2A, COTL1, CPLX2, CPM, CPT1A, CREB5, CSMD1, CTNNA2, CTNNA3, CUL5, DAPK1, DCBLD1, DDR2, DEFB126, DENND2A, DIMT1, DISP1, DMRT3, DNAJC3, DOCK10, DOCK8, EBF1, EGFLAM, ELL2, ELOVL7, ERCC8, ERI3, FAM167A, FAM171A1, FAM81B, FGF12, FGF14, FGGY, FHIP2A, FHIT, FHOD3, FOXN3, FOXP2, FPR2, FRY, FSIP2, FSTL4, FSTL5, FXYD6-FXYD2, GAB4, GABRB3, GABRG3, GHR, GIMAP1-GIMAP5, GNG2, GPC5, GPR55, GRB10, GRIK1, GRM1, GRM5, GRM7, HIVEP1, HIVEP2, HIVEP3, HLA-DQA1, HLA-DRB1, HPSE2, HS2ST1, IGF1R, IMPA2, INSR, IPMK, ITGA9, ITPRIPL2, JADE2, KAZN, KCNH8, KCNIP1, KHDC1, KIAA0930, KIAA1217, LDB3, LEPR, LGI1, LHX2, LRP1B, LRRC4C, LZTFL1, MACROD2, MAGI1, MAGI2, MAPK1, MCCC2, MEF2C, MEIS2, MELTF, MICAL3, MIDEAS, MINDY4, MLIP, MMP20, MND1, MOB3A, MPRIP, MSRA, MTHFD1L, MTSS1, MYBL2, MYO16, MYO1E, MYO5B, NAALADL2, NALF1, NAV2, NAV3, NCSTN, NFE2L3, NKAIN3, NPHS1, NRIP3, NRXN3, NSMAF, NTNG1, NXPH1, OLA1, OSBPL3, OTOF, P2RX3, P3H2, PCM1, PCNP, PDLIM3, PDSS2, PLCB1, PLCL2, PLD5, PLEKHA7, POFUT2, POLR2A, POU2F1, POU2F3, PPFIA2, PPP3CC, PRKAG2, PRKN, PSD3, PSEN2, PTH2R, PTPN3, PTPRF, PTPRM, PTPRN2, RAB11FIP3, RAB27A, RADIL, RAPGEF6, RBBP8NL, RBM11, RBM20, RBM44, RCN1, RNF4, ROBO2, RPS6KA2, RSL24D1, RUNDC1, RUNX1, RYR2, SALL1, SAMD12, SDCCAG8, SEC23A, SEMA4D, SGCZ, SHANK2, SLC17A4, SLC44A3, SLC44A5, SLC66A2, SLCO1B3, SLTM, SMOC1, SMYD3, SNTG1, SORBS2, SORCS2, SOX6, SPMIP10, SPSB4, SQOR, ST6GAL1, STARD9, STON1-GTF2A1L, STX1B, SV2B, SVEP1, TACR1, TC2N, TCF7L2, TLR1, TNFAIP6, TNFRSF11B, TSPEAR, TTC39B, UBLCP1, VTA1, VWA1, WIPF3, XYLT1, ZBTB49, ZNF439, ZNF441, ZNF710, ZNF814, ZNF827
Column: 12863_2017_572_MOESM3_ESM.xlsx-CAC_90_results-Gene
Caption: SNPs that reach a meta-analysis p-value less than 10−4 are shown in Additional file **3**  List of SNPs with meta-analysis p-value less than 10–4. (XLSX 190 kb)

Genes (299): ABCC8, ABI3BP, ACSBG1, ACTG2, ADAM19, ADAMTS17, ADGRB3, ADIPOR2, ADPRHL1, AEBP1, AFAP1L2, AGAP1, AGPAT3, ALDH7A1, ANK3, ANKFN1, ANKRD12, ANO4, ANTXR1, APOBEC3H, ARHGEF28, ARID1B, ASB2, ASB7, ASPDH, ATP10B, ATP2B2, ATP2C2, B4GALNT3, BACE2, BAZ2B, BDH1, BLK, BMS1, BPNT1, BTBD9, C5orf58, CABLES2, CADPS, CADPS2, CALCRL, CAPN9, CC2D2B, CCSAP, CD207, CD244, CDC23, CDC25C, CDC42BPA, CDH4, CDH6, CELF2, CELSR2, CEP112, CERS3, CLCA2, CLEC4F, CNBD1, CNOT12, CNOT4, CNTN3, CNTN4, CNTNAP5, COL27A1, COLEC11, CPA4, CSMD1, CTBP2, CTNNA2, CTNNA3, CXADR, CYYR1, DCC, DGLUCY, DNM3, DOCK10, DOCK2, DOCK8, DTNA, EBF1, EBF3, EDC3, EIF2A, EIF5AL1, ELK4, ELMO1, ERI3, ETV6, EVC, EZR, FAM171A1, FCAR, FGF12, FGL1, FHIP2A, FHL2, FHOD3, FLI1, FOXK2, FOXN3, FSTL5, GABRG3, GALNT17, GALNTL6, GFRA3, GIMAP1, GIMAP1-GIMAP5, GMDS, GNG7, GRID1, GRIN2A, GRM3, GUCY1A2, HERC1, HEXB, HHAT, HIVEP1, HLA-DQB1, HNMT, HPCAL1, HPSE, HRG, HSD17B14, IGFL3, IL1RAP, IL36B, ITGA9, JOSD2, KCNB2, KCNIP1, KCNQ2, KCNQ5, KDM3B, KDM4B, KIF20A, LAMP3, LHX2, LPP, LRP1B, LRRC4B, LRRK1, LSP1, MACROD2, MAGI2, MAP3K13, MARCHF4, MBP, MCC, MICAL2, MICAL3, MINK1, MMAA, MMRN1, MRGPRE, MSRA, MTAP, MTHFD1L, MTSS1, MYOM2, NAAA, NACC2, NAV1, NAV2, NAV3, NDUFA8, NEBL, NFATC1, NFATC2, NKAIN2, NKAIN3, NOTCH1, NPIPB7, NQO2, NRIP3, NSG1, NXPH1, OLA1, OLIG2, OR4A15, OR8U8, OSBPL3, OTOG, P2RX3, PACRGL, PADI2, PALM, PCLO, PCSK1, PDCD1, PDE3A, PDE4B, PDE4D, PEX14, PHACTR3, PID1, PLSCR4, PLXNA2, PPM1H, PPP1R9A, PRB4, PRDM12, PRKDC, PRKG1, PRODH2, PSD3, PTGES2, PTPN3, PTPRD, PTPRM, PTPRN2, RAD51AP2, RAD51B, RAF1, RALGAPA2, RASIP1, RBBP8NL, RBFOX1, REEP2, RELN, RFC5, RGS20, RIMBP2, ROBO1, ROBO2, RPS6KA2, RSU1, RYR2, RYR3, SALL1, SASH1, SCAPER, SCARB1, SCIN, SDK1, SEMA3E, SEMA4D, SEPTIN9, SERPINA5, SGCZ, SH2D6, SHC4, SHISA5, SHISA9, SHQ1, SIAH3, SLAMF1, SLAMF6, SLC41A2, SLC44A2, SLC5A1, SMAD4, SMG1, SORCS2, SPAG16, ST3GAL3, ST8SIA1, STK32B, SULT2B1, SUMF1, SUN2, SYCP2, SYNE1, SYT2, TAB2, TCEA1, TESPA1, TMEM132D, TNFRSF11B, TRIM9, TRPM2, TRPM7, TSEN2, TTR, UHRF1, ULK4, VSNL1, WARS1, WDR27, WWOX, ZBTB49, ZC2HC1B, ZCCHC14, ZFYVE28, ZNF112, ZNF180, ZNF419, ZNF423, ZNF439, ZNF441, ZNF510, ZNF530, ZNF549, ZNF550, ZNF552, ZNF587, ZNF670, ZNF772, ZNF773, ZNF83
Column: 12863_2017_572_MOESM1_ESM.xlsx-Sup_Table_2_01_14_2017-Gene
Caption: as an imaging biomarker across generations of CT scanners has been previously documented [5, **1**]  Meta-analysis of 130 HU CAC scores in AA-DHS and JHS. (XLSX 230 kb)

Paper: PMC5723099
